Gene lists read by software from the paper's tables and supplementary files (Rummagene). Names were converted to human gene symbols, whatever the organism studied; row order is not kept.

Genes (32): ABL1, ACTA1, BCAR1, BCR, CAV1, CRK, CTTN, DOK1, EGFR, EPOR, ESR1, GHR, GSK3B, IGF1R, INSR, IRS1, JAK2, LAT, LTK, MET, NFKBIA, NTRK1, NTRK3, PDGFRB, PTK2, PXN, SRC, STAT3, STAT5A, STAT5B, TRPV6, TYK2
Column: supp_M110.157420_jbc.M110.157420-5.xls-Foglio1-List_of_PTP1B_interaction_partners_and_substrates_described_in_the_literature
Caption: Supplemental Data

Genes (17): AKT1, CAPN1, CAPN2, CDH2, CLK1, CLK2, CSNK2A1, FER, GRB2, ITGB3, PIAS1, PLD2, PRKCG, PSTPIP1, RHOB, SLC4A1, SUMO1
Column: supp_M110.157420_jbc.M110.157420-5.xls-Foglio1-Unnamed_4
Caption: Supplemental Data

Genes (16): CBL, CDC42, EGFR, GAB1, HGS, HRAS, PIK3CA, PIK3R1, PLCG1, PTPN11, RAF1, SHC1, SOS1, SRC, STAM2, YWHAB
Column: supp_M110.157420_jbc.M110.157420-8.xls-Foglio1-Unnamed_2
Caption: Supplemental Data

Paper: PMC3039405
